Paper: PMC10937921
Gene lists read by software from the paper's tables and supplementary files (Rummagene). Names were converted to human gene symbols, whatever the organism studied; row order is not kept.

Column: 41598_2024_Article_56459.nxml-Table_1-Gene_A
Genes (8): CDC27, CD3D, CDKN1A, LDLR, MAPK10, CUL1, AP2S1, FRK

Column: 41598_2024_Article_56459.nxml-Table_1-Gene_B
Genes (10): APOB, TP53, SYNJ2, CD274, APOA1, ARMC8, SH3GL3, CBX8, PSMA4, ABL1

Column: 41598_2024_56459_MOESM1_ESM.xlsx-gene_modules-Gene
Genes (912): NCKAP1, HSP90AA1, PSMD6, MTA3, IL2RB, CLEC1B, EPN2, PLCG1, PSMA5, SYT1, PSMD7, RCOR1, PIK3R3, KIAA0319, FCER2, OSM, FN1, CYFIP1, PRKCZ, EFNA5, KPNB1, EHMT2, TLR4, RAB5B, UBE2E1, SLC2A8, NUP214, STAT1, BCL6, HSD17B4, UBE2N, BLNK, IFIH1, SOS2, IL6, EHHADH, TWIST1, NOTCH1, WDR5, VEGFA, FGF18, MAPK12, PTPRC, POU2F1, MYH9, JUND, ESR1, PSMB5, NFKB1, TRIM25, ZBP1, CD247, TNFRSF14, POLR2J, IL1A, FNBP1L, IRF5, RETN, PSMC4, TICAM2, CD44, MAP3K8, EBI3, REPS2, SIRT1, CSK, EPO, BDNF, MPL, CCR5, IFNGR2, SOX2, RNF2, CCT3, HOXA7, SLA, MCL1, EDN1, MAPK8IP3, GSTA2, SH3GL3, MS4A2, AP2A1, SOCS3, KDM1A, CREM, MYO1C, IL18RAP, THPO, TCP1, CDC26, AKR7A2, CBFB, CTTN, PDCD1LG2, PSMA8, CD40LG, POLR2D, POLR2L, CTNNB1, PPARG, AGO4, NKD1, SMARCA4, TNIP2, ARHGDIB, FOLR3, IL21R, NFKBIE, CHRM1, TXNIP, SAA1, PPP3CA, PPARA, SYNJ2, DNAJA3, HDAC1, ARPC1B, IL13RA1, VAV2, IL15, BCL2L1, HDAC3, ARHGAP35, FGFR3, PRL, BPI, CCL20, CREB1, HDAC5, ILK, PIK3R2, ANAPC2, KLRC2, ETS1, ABL1, MAPK14, MAPK6, IGF2R, IL10, ACAA1, FOSB, SLA2, IGLL5, TERT, RAB5C, SMARCB1, POLR2H, PPP2CB, JUN, RING1, ITGA2B, CLTC, CASP8, CAMK2D, TFRC, SUZ12, IGFBP7, FGF7, GNG2, FCGR2A, TBX21, PAG1, KLRC1, FRK, CAMK2B, MAPK9, AGTR1, PSMB3, CD4, PSMD12, EGR2, GAK, MAP3K11, KITLG, AKT3, HSF2, PTK2, NDUFA13, CUX1, HGS, FKBP1A, LDHA, CFP, IRS2, TNRC6B, ARPC5, CCL4, NTF4, TRAF1, MET, EGFR, GTF3A, PTPN6, RAP1B, POLR2E, GATA2, APOB, MAVS, MMP3, TRAT1, RAF1, LCK, PICALM, IL1B, TP53, SMARCC1, SNX9, POLR2A, NIT2, PRKCB, SDC2, RGS1, IL5RA, REL, SCARB2, IL6ST, RAB5A, PPP2R5D, VAMP4, TGOLN2, CD2, TNFRSF1B, PHC2, PSMA7, DAPP1, KDM6B, BCL2, IL22RA1, PDPK1, CREBBP, PSMD2, MAP2K1, WASL, PRKCQ, CD274, RIPK1, CDH2, NFATC1, TRPV6, CCND1, EFNB1, NCK2, IFNLR1, RAPGEF1, AGFG1, PIAS3, TAB1, RELB, FZD4, BATF3, KDM2B, POLR2B, CXCL1, AAK1, PAK3, PILRA, CCL2, IL2RA, CCL5, CD3E, BCR, HMGB1, PSMC1, FAT1, LPAR3, CD8B, ITGAX, SYT8, HGF, CD3D, REST, MAP4K1, NR1H3, TGFB1, SGIP1, CANT1, PTPN1, CAMK2G, EPHA7, POR, SMARCE1, LRP2, KLRG1, FCGR1A, EPHA2, IL1R2, SYT9, GSK3B, SNAP91, SHC1, ITGAV, PSME1, ARMC8, POU2F2, HSPA8, CCL22, IL1RAP, PACSIN2, CRTC1, ANAPC15, IL12RB1, PACSIN1, MYO5A, SMARCC2, LPAR1, NECAP1, NFE2L2, SMAD3, TACR1, CISH, KMT2C, ANAPC4, PSMB9, CDC16, ATN1, SH3KBP1, TGFB2, MYO9B, EPN1, SP3, CTNND1, CPSF6, AMPH, TEK, PSMA1, ABI1, IL12B, CCT5, STAT5A, ASPH, GAB1, TAB2, GTF2A1, IKBKE, FOSL2, SNCA, DNAJC6, FGR, IRF4, MALT1, IRF2, IRAK2, ADRB2, IL24, ZEB1, TF, SH2B2, DNM3, RBBP4, HES1, SPRY2, ARHGEF7, CARD11, AGO3, SPTAN1, MYC, PPP2R5B, PPP3R1, CD40, IL1R1, GTF2F1, LDLRAP1, PPP2R5C, CTNNA1, CRACR2A, IL37, MYH2, TREM2, RIGI, TRIM24, GNAO1, IL20RA, FOXA1, RET, CEBPA, UBE2D2, KDM6A, EED, ARPC3, CCT4, MAPK1, JAK2, UGCG, CBX2, PSMD10, IGF1R, CSNK2A1, CHD3, OCRL, GNAZ, TDP2, MECOM, ZAP70, ME1, SMAD4, KRAS, MAPK10, UGT1A6, HOXB3, CD3G, DAB2, IRF3, ERP44, CXCR4, PSMD9, CD28, CCT6A, CCR1, EPHB2, SRC, UBE2D1, NR4A1, SH2B3, EPHA4, ELMO2, FNBP1, AGO1, DNM1, AVPR2, HAND2, NRG1, CABIN1, AKT2, GRB7, GNAI3, ITK, CRKL, CD80, PSMD4, CXCL10, CD8A, CCT2, NFKBIB, PSMB2, UTRN, LPL, SOCS2, STON2, WNT5A, PTGS2, EPHA6, IL27, FOSL1, RBBP5, IL18R1, VAV3, IKBKB, BIRC5, IL27RA, GP6, CDK5R1, PDGFB, AP2S1, TRAF3, ANAPC16, PAXIP1, SIRPA, GTF2E1, LDLR, EGF, BAIAP2, STAT4, STAT6, ETV5, MAP2K2, RHOA, PRKCA, GATAD2B, RBX1, LRPPRC, CBL, ANAPC10, NCK1, PHC3, PDPN, ANAPC11, CDC34, PSMC2, FOXO3, SMARCD1, FLT3, IRAK1, MTOR, LEP, LEPR, EPHB1, PSMB10, PDGFRA, ANAPC5, CCT8, RBBP7, ABI2, PRKACA, FZR1, FCER1G, EP300, PTPN13, PSMA6, AGER, SP1, NTRK3, INPP5D, TNRC6A, PGLYRP1, ATF2, POLR2I, RAB27A, MAP3K1, ACTN1, PIK3R1, VAMP3, VCL, FGFR4, RPS27A, IRF6, GAPVD1, TBK1, NFKBIA, RHOU, FRS2, SNAI2, POLR2K, CXCL11, IRS1, DOCK1, IL2RG, CPT1A, IFNGR1, CUL1, GRAP2, PECAM1, LIN28A, ERC1, IL12RB2, STON1, NTF3, MYL2, PSMB1, CCR2, PSMD8, TNF, NOS3, TLR2, AP2A2, MYO18A, CD86, IL12A, PDCD1, NGF, VAMP2, SYK, ITGB5, ARRB2, TYK2, IRF1, FGFR1OP2, GATA4, NCOA1, CEBPD, POU5F1, EPS15, HMOX1, CSF2RB, MAP2K4, CRIPTO, LCP2, SH3BP2, FCER1A, ANAPC7, CBX4, JAK1, RNF135, RB1, RORA, MEF2D, FPR1, ELMO1, TRAF2, STAT5B, PPP2R5A, NOS2, CXCL2, PRLR, IRF7, IL10RA, IL18, TNRC6C, PAK2, NKIRAS2, ASH2L, CBX8, ACOX1, CNN2, PIM1, PIK3CB, LPAR2, CSNK1A1, ARTN, SNX18, KMT2D, MAP3K7, EIF2AK2, NPPA, EPHA5, HDAC7, FLT1, MEF2C, PAK1, MAPK3, HCK, HIF1A, SYT11, RPS6KA5, JUP, NRAS, AP2M1, GIT2, PSMD13, PSME4, PSMD14, COPS5, PSMA4, PSMB6, MTA2, STAT2, EPHA3, DVL3, FCHO2, PSMA2, TRAF6, STAM, TRIP10, FBXW11, PSMD5, FOXO1, FCHO1, JDP2, PDXK, ARID1A, FYN, MAFB, FOXP3, LY96, YWHAE, PRKCI, HIP1R, GNAI2, LRRC7, ACTB, ETS2, IL21, BAG1, YY1, PACSIN3, GRB2, GAB2, MYD88, DBNL, CAPN2, WASF1, KIT, MTA1, EGR1, CDK5, LIF, YWHAQ, DNASE1L1, BIRC3, CCL19, BIN1, UBB, GHDC, BCL10, NR3C1, DNM2, EFNA1, IFNG, OPRD1, PSMC5, ARPC4, UBQLN2, APOA2, NGFR, S100B, PTK6, MBD3, MAF, PSMD11, UBE2C, PRKCE, SNAI1, YES1, PSMA3, DVL2, SH3GL2, EPHA1, PAWR, BLK, IKZF3, PPP2CA, PIK3C2A, NFATC3, QPCT, ANAPC1, CHRNA1, CYFIP2, TICAM1, GATAD2A, TANK, KLB, EPOR, BTRC, CHD4, PSMD1, CD47, NGEF, PSME2, TAB3, M6PR, ELK1, BCL2A1, FABP1, CXCL8, HIP1, BMX, ARRB1, NTRK1, MSH2, ITSN1, VAV1, ACTR3, PTPN2, PSMF1, IL20RB, HPSE, CCT7, AKT1, FCGR3A, POLR2F, PSMC3, FER, TIMP2, KAT2B, RUNX1, LAT, SOS1, WASF3, GNAI1, TCF7L2, RAN, ITGB1, CEBPB, CLTCL1, DOCK2, IL23A, TYROBP, MAP2K7, DCC, NCOA6, NLRP3, GFRA1, CASP3, BCAR1, NRTN, PTAFR, RELA, PSMD3, REPS1, ATF3, FRS3, PSME3, GNB1, CFTR, CDKN1A, CBLB, EHMT1, MEF2A, PLCG2, CEP290, NEU1, ACTR2, CDC42, STAM2, FOS, SKP1, IL10RB, PTPN22, EPS15L1, PTPRJ, JAK3, RRAS, UBC, MMP1, TRIP6, GATA3, MAPK11, ELSPBP1, EZH2, B2M, S1PR1, VAMP8, NFATC2, MOV10, IL7R, CDC23, CDC27, ERBB2, APOA1, XPO1, PTPN11, POLR2C, LRRFIP1, PRKCD, BRK1, SQSTM1, RORC, CLTA, GPC1, PSMC6, NTRK2, PSMB7, TGFB3, NECAP2, ERBB4, NCOA3, UBA52, NDN, SOCS1, NR2E1, SALL4, GFRA3, CHUK, DOK2, TOLLIP, HMOX2, NFKB2, PSMB4, NKIRAS1, INSR, CXCL12, ITSN2, FGFR2, GFRA2, PHC1, UBE2V1, WASF2, FSCN1, UNC5C, CCT6B, KDR, SGMS1, POLR2G, ARPC1A, PPP2R1B, RACGAP1, IKBKG, ZMYM2, MAPK8, KLRD1, MAF1, DOK1, PSMB8, SMPD1, RAP1A, TRADD, PRKACB, RASA1, DHX9, PPP3CC, PXN, PPP2R1A, CTLA4, STAT3, LYN, ITGB2, IFNAR1, BTK, IL4R, CRK, PPP3CB, SYT2, PPP2R5E, PDGFRB, JUNB, GSDMD, VIM, TNFSF11, AP2B1, HRAS, PTK2B, PTPN21, PIK3CA, NCKAP1L, CRYZ, GTF2B, HDAC2, RIPK3, SH3GL1, LMO4, OSCAR, SYNJ1, RPS6KB1, KPNA2, ARNT, S100A12, CBX6, IL23R, IL15RA, CLTB, RAC1, ARPC2
